Paper: PMC12877084
Source: Rummagene, which extracts columns of genes from supplementary tables. Genes are given as human symbols even where the study used another organism, and not in the table's order.

Column: 41467_2025_68132_MOESM1_ESM.pdf-6-KDM6A
Genes (35): APLF APTX BABAM1 BARD1 BAZ1B BRCA1 BRCA2 BRCC3 DCLRE1A DCLRE1C DDX1 EME1 EME2 EXO1 FANCD2 HMGB1 KDM6A LIG1 LIG3 MDC1 MTA1 NHEJ1 PARP1 PAXIP1 PNKP PRKDC RNF168 SETMAR SPO11 TDP1 TDP2 UIMC1 XRCC1 XRCC4 XRCC5

Column: 41467_2025_68132_MOESM1_ESM.pdf-6-Unnamed_9
Genes (17): BABAM1 BARD1 BAZ1B BRCA1 BRCA2 BRCC3 DCLRE1A HMGB1 KDM6A NHEJ1 PARP1 PARP2 PARP3 PAXIP1 SETMAR SPO11 XRCC4

Column: 41467_2025_68132_MOESM1_ESM.pdf-6-Unnamed_10
Genes (8): DDX1 EME1 EME2 MDC1 PNKP TDP1 TDP2 UIMC1
